Paper: PMC7033489
Gene lists read by software from the paper's tables and supplementary files (Rummagene). Names were converted to human gene symbols, whatever the organism studied; row order is not kept.

Column: fonc-10-00045.nxml--Sirtuin
Caption: protein deacylases and ADP-ribosyl-transferases with different targets, enzymatic activities, subcellular localizations, and regulatory mechanisms [**Table 1**]  Localization, enzymatic activity, and role of sirtuin enzymes in the regulation of metabolic pathwaysSIRT1SIRT2SIRT3SIRT4SIRT5SIRT6SIRT7
Genes (7): SIRT1, SIRT2, SIRT3, SIRT4, SIRT5, SIRT6, SIRT7
